Source: Rummagene, which extracts columns of genes from supplementary tables. Genes are given as human symbols even where the study used another organism, and not in the table's order.

Genes (7): CDC25A, CHEK1, MCM2, MKI67, RFC4, RPA1, TOP2A
Column: 12967_2023_4083_MOESM2_ESM.xlsx-hub_genes_in_plasma-Supplementary_Table_S3-1_Functional_annotation_of_seven_hub_genes_in_plasma_group
Caption: STRING and visualized using Cytoscape. We obtained a PPI network with 893 nodes and **2**  Additional file 2: Functional annotation of hub genes in plasma and placental group

Genes (22): APOE, CCL3, CCL4, CCL4L1, CD74, CXCL10, CXCL11, CXCL13, CXCL3, CXCL8, CXCL9, FOXP3, HLA-DQA1, HLA-DQB1, HLA-DRB1, IFNG, IL7R, LAG3, MMP3, PDCD1, SOCS1, TNF
Column: 12967_2023_4083_MOESM2_ESM.xlsx-hub_genes_in_placenta-Supplementary_Table_S3-2_Functional_annotation_of_22_hub_genes_in_placenta_group
Caption: STRING and visualized using Cytoscape. We obtained a PPI network with 893 nodes and **2**  Additional file 2: Functional annotation of hub genes in plasma and placental group

Genes (7): ARHGEF28, CA2, CAMK4, CRISP3, GAPDH, LIPH, PAX5
Column: 12967_2023_4083_MOESM1_ESM.docx-1-Gene
Caption: Placental samples for 3**1**  Additional file 1: Table S1. Maternal characteristics of participants in this study involved in RT-qPCR. Table S2. Gene primer sequences used in RT-qPCR. Figure S1. Principal component analysis (PCA) for sample clustering using RNA-seq data. Figure S2. Comparison of plasma and placental transcriptome analysis. Figure S3. Complexity of RNA regulatory molecules biotype. Figure S4. Construction of the PPI network. Figure S5. The key genes in plasma and placental PPI network. Figure S6. Comparison of the relative expression levels of ARHGEF28. Figure S7. Predictive models for preterm birth combined with clinical factors. Figure S8. The exploration of relatedness between clinical factors for preterm birth and the expression level of ARHGEF28. Figure S9. The exploration of relatedness between clinical factors for preterm birth and gestational age

Paper: PMC10100253
